Paper: PMC7861947
Source: Rummagene, which extracts columns of genes from supplementary tables. Genes are given as human symbols even where the study used another organism, and not in the table's order.

Column: PPAR2021-6651839.nxml--Gene_name
Genes (5): IL1B MMP2 TIMP1 PPARA MAP1LC3A
